Paper: PMC3766266 (part 82 of 105)
Gene lists read by software from the paper's tables and supplementary files (Rummagene). Names were converted to human gene symbols, whatever the organism studied; row order is not kept.

Column: 1476-4598-12-70-S6.xlsx-c2_all_v3_1_symbols_7ARACNE_FAe-Unnamed_321
Genes (290): ACAA2, ACADSB, ACTR2, ACVR1, ADA, ADAR, ADARB2, ADH1C, ADORA2A, AFG2B, AGPS, AIPL1, AKT1, AKT3, ALDH6A1, ANKRA2, APLP2, APTX, ARC, ARMC6, ASMTL, ATP11A, ATP1A2, ATP2B2, AVPI1, BAHCC1, BARD1, BCKDHA, BEX4, BIRC5, BMI1, BRCC3, CA2, CASP1, CCDC59, CCN4, CCNB1, CD36, CDC6, CDK7, CENPA, CENPM, CENPQ, CEP43, CHD7, CIRBP, CLCN3, CLEC2B, CLIC6, CNEP1R1, COL12A1, CPE, CRISPLD2, CTTN, CYFIP2, DBI, DENND5A, DGAT2, DHRS7, DIPK2A, DKK2, DPM2, DPT, DRGX, DSC3, DSCAM, E2F7, ECEL1, EDC3, EEIG1, EFCAB3, EFEMP2, ELF5, EPOR, EPS8L2, ESCO1, ETV4, FAM120A, FAM171A1, FBXO28, FER1L5, FERMT2, FEZ1, FIBP, FICD, FLVCR1, FSCN1, FUBP1, FZD10, FZD2, GALNT11, GDAP1, GIMAP4, GJA3, GNG5, GOLPH3L, GOLT1B, GORASP2, GPR4, GRAMD2B, GRIK4, H2AC12, HACD1, HACD4, HDAC10, HDAC11, HDAC2, HECTD4, HEPH, HIVEP2, HLA-DMA, HSP90AA1, HSPB7, IFI44, IFNA14, IL7R, ILK, IP6K1, IRX5, KAT2B, KCND2, KDELR2, LAPTM5, LMTK3, LRP1, LRRC1, LSM5, LTAP1, LTBP1, MAGEA3, MAGED2, MAN1A1, MAN1A2, MAPK3, MASP1, MAT2A, MCM4, MEGF11, MKNK1, MORN2, MPHOSPH9, MRPL11, MRPS12, MTX2, MYL12B, MYL9, NAA20, NAA38, NCK2, NCR1, NDUFS2, NEIL1, NHERF2, NMT1, NMU, NNAT, NOL8, NRIP3, NSUN7, NUP88, OR2B2, OR2T29, PACRGL, PAM16, PAQR4, PCBP2, PDGFA, PFAS, PGM5, PHYH, PIMREG, PKN2, PLPP3, PMS2, PNPLA2, POLE2, PRKAR1B, PROM1, PSG3, PSMD5, PSMF1, PSTPIP2, PTP4A3, PTPN11, PTPN22, PTPN6, RAB15, RAB3B, RAG1, RASGRP2, RBP7, RIC3, RLIG1, RNPEPL1, RPL11, RPL24, RPL5, RPS23, RSBN1, S100A4, S100A6, S100A8, SALL1, SATB1, SAXO6, SC5D, SCAMP3, SCO1, SELENOT, SEMA4D, SERINC3, SERTAD3, SFN, SGO2, SGTA, SHC1, SIGLEC1, SLC12A1, SLC25A40, SLC25A53, SLC2A1, SLC40A1, SLC6A17, SLC7A1, SLC7A8, SLIT2, SMARCE1, SMIM20, SNTB2, SNW1, SNX3, SOX7, SP110, SPHK1, SPINK2, SPINT2, SREBF1, SRSF1, SSTR1, STAR, STK3, STPG4, STX6, TAF6, TCAF1, TCF12, TEFM, THUMPD1, TIMM8B, TLX3, TMBIM6, TMEFF2, TMEM183A, TMT1A, TNFAIP8, TP53I11, TPBG, TPM4, TRAF5, TRAK2, TRAM2, TRAPPC10, TROAP, TRPM3, TSLP, TTC39B, TTF2, TUFT1, TWIST2, TYW1, UBE2O, UBE2S, UPF3A, URB1, USH1C, USP8, VAT1, VPS11, WDR73, XK, XRCC4, ZC3H13, ZFHX2, ZFTRAF1, ZKSCAN4, ZNF250, ZNF395, ZNF408, ZNF468, ZSCAN20

Column: 1476-4598-12-70-S6.xlsx-c2_all_v3_1_symbols_7ARACNE_FAe-Unnamed_322
Genes (282): ABAT, ABCB6, ACACB, ACOT9, ACY1, ADGRG3, ADSS2, AFF1, AGMAT, AHNAK, ALDH9A1, ALOXE3, AP1S3, APEX1, AQP3, ARHGEF10, ARPC5, ATP2C1, BFSP1, BHLHE40, C12orf56, C1orf174, C3AR1, CALB2, CAVIN3, CBLN1, CBLN2, CCDC69, CCN2, CDC20, CDH1, CEACAM1, CENPM, CHCHD7, CHD1L, CHML, CLIC6, COG5, COPS2, CORO2A, CSHL1, CTPS2, CTSB, CTSK, CYP24A1, DDIT3, DDR1, DERA, DERL2, DEXI, DNAH9, DNM1, DPPA4, DPYSL4, DUS3L, DYNLT2, DZIP1, ECT2, EEF1D, EFEMP1, EFEMP2, EFNA1, ELMO3, ENTPD3, EPHA4, ERI2, EWSR1, EXTL2, F11R, FABP4, FABP5, FADS1, FAM162A, FAM181B, FAM3B, FBLN7, FBXL20, FBXL5, FCER1A, FGF16, FGF8, FOSL2, FZD4, GAS2L1, GATD3, GBP3, GEMIN8, GHRL, GJB3, GJC1, GNG12, GNG7, GP1BB, GPR153, GPR21, GUSB, H2AZ1, H3C1, H4C2, HBA2, HDAC1, HDAC7, HHIP, HMGB3, HMGCS1, HSP90B1, HSPA1B, IBTK, IFNA16, IL12RB1, INTS13, IQGAP2, IRF4, KAT6B, KCNK17, KDM7A, KDR, L3MBTL3, LARGE2, LBR, LEAP2, LEKR1, LMOD3, LRPAP1, LRRC75A, LRRK1, LTF, LYPD2, MAGOHB, MARK1, MASP2, MCM4, MED6, MFSD11, MLLT11, MSX2, MYC, NAA50, NARS1, NDUFAB1, NFIA, NHERF4, NHLH1, NID1, NID2, NMT1, NOP58, NUCLEOLIN, NUP155, NUP160, NUP37, NXF1, OR10G3, OR1A1, P2RY1, P2RY14, PACC1, PFN2, PI4KB, PIGV, PLAA, PLAC8, PLD1, PLD3, PLEK2, PLOD2, PNISR, PNO1, PNOC, POLE2, POPDC3, PPID, PPIF, PPL, PPOX, PPWD1, PROM1, PRTG, PRXL2C, PSAT1, PSMD7, PTCHD1, PTGFR, PTPN1, PXMP2, QTMAN, RAB12, RABGAP1L, RALGPS1, RAPGEF2, RB1, REEP5, RHOF, RNF141, RPL18, RPS19, RPS2, RPS24, RRAS, RRM2, RSPO1, RYBP, SAMM50, SCP2, SEC62, SEL1L3, SEMA7A, SERPINF1, SERTAD2, SF3B5, SHD, SKP1, SKP2, SLC12A2, SLC16A11, SLC1A2, SLC30A4, SLC44A2, SLC45A3, SLCO3A1, SNAI2, SNCB, SNX32, SPDEF, SPTB, SPTSSB, SREK1, SSTR2, ST3GAL1, STAM2, STARD8, STAT5A, STIL, STX17, SYNCRIP, TACC2, TADA2B, TAF1D, TCIRG1, TFDP2, TGIF1, TIE1, TMBIM6, TMED3, TMED8, TMEM177, TMEM47, TMLHE, TNFRSF9, TNP1, TOMM70, TOP2A, TP53, TPO, TRAK1, TRPV4, TSC22D3, TTC1, TTLL4, TUBA3C, TYROBP, UBE2T, UBE2V2, UCP1, UMPS, USP18, VEGFA, VNN1, VPS26A, WDR4, WWTR1, XCL1, XCR1, XIAP, YAP1, ZMYND19, ZNF12, ZNF160, ZNF552, ZNF594, ZNF626, ZNF74

Column: 1476-4598-12-70-S6.xlsx-c2_all_v3_1_symbols_7ARACNE_FAe-Unnamed_323
Genes (282): AATF, ABCB8, ACAA2, ACACB, ACAD8, ACO2, ACOX2, ACVR2B, ADAM19, ADI1, AGO1, AHSA1, AK4, AMPD3, ANXA11, AP1AR, APOL6, APPBP2, ARHGAP22, ARHGAP45, ARIH1, ATP5MG, ATP6V0A1, ATP6V0E1, BASP1, BCCIP, BCLAF1, BCR, BFAR, BLK, BMAL1, BMP6, BPTF, BRD8, C1R, C8orf34, CA5B, CA9, CALR, CAV1, CD55, CDC25A, CDCA8, CDKN3, CDR2, CDS2, CDT1, CEBPB, CENPA, CENPO, CEP15, CERK, CGNL1, CHST15, CIDEC, CLIP4, COCH, COG2, COL1A1, COL3A1, CRISPLD1, CRLF2, CRYZ, CXCL2, DAG1, DDAH1, DDX20, DKK3, DMD, DOCK2, DSCAM, DUSP4, EFR3B, EHD2, EHF, ELL2, ELOVL4, ENC1, EOLA2, EP300, EPB41, EREG, EXOSC3, FAM216A, FGD6, FGFBP1, FOXA2, FOXD3, FUS, FXN, FZD4, GABPB1, GABRA4, GAGE2C, GDF15, GEMIN4, GJA1, GM2A, GMCL1, GNG10, GPC4, GPRC5B, GRK5, GSX1, GTF2B, H2AC25, HCRTR1, HDAC2, HIRIP3, HMGN4, HNRNPC, HP, HSP90AA1, HTT, HYCC1, IER3, IFNA17, IFT140, IL18, IL1R1, IL2RA, INSL3, IP6K1, IRAK1BP1, ISG20, ITGA5, ITPA, IVL, JAK1, JUN, JUNB, KCNQ1, KCTD14, KIF1C, KLF10, KPNA2, KRTAP2-2, LHX5, LINGO1, LPIN1, LSS, LYPD6B, MAB21L2, MAD2L1, MAFK, MAL, MAP1S, MAP2K4, MAPK14, MARVELD1, MDM2, MED30, MED8, MFAP3L, MINK1, MLLT11, MMP15, MREG, MSH2, MSL2, MTSS1, MYCBP, MYG1, NASP, NDUFS1, NEK7, NFIX, NKIRAS1, NOAZFP, NPAT, NPC2, NR2C2, NRDC, NRIP1, NRXN1, NUP160, NUP62, OR10H2, OR1D4, OR4C13, PCGF5, PEF1, PELI2, PFKFB3, PFKP, PLA2G3, PLEKHA3, PLOD2, PLOD3, PLPP3, POLR3A, POLR3F, PPARG, PPFIBP2, PPIB, PPIL2, PPOX, PPP2R2D, PPP2R5A, PRAM1, PRG2, PROC, PRSS3, PSG6, PSMD8, PTEN, PTGER4, PTX3, PUM1, PUS7, QPCT, RAB3D, RAB40B, RAD50, RAD51AP1, RAG2, RAI14, RASIP1, REXO1, RFESD, RFX2, RIF1, RNASE4, RNF26, RNF44, RPA3, RPS25, RUNX1T1, SCARA3, SEC63, SEMA3D, SERPINH1, SF3B4, SH3BP4, SHISA2, SIRT1, SKA2, SLC12A4, SLC16A6, SLC1A5, SLC35E3, SLC4A3, SLC7A7, SLCO4A1, SLMAP, SNAPIN, SNTA1, SPARC, SPATS2, SPP1, SSBP2, SSR4, SSTR3, ST3GAL5, STEAP3, TACR2, TAOK3, TBC1D9, TBCB, TCF12, TESK2, TFE3, TFRC, TGIF1, TGS1, TIMM8B, TMEM81, TNFRSF1A, TRAM2, TRIP13, TRIP6, TSPOAP1, TTC8, TUBD1, TUSC2, UBE2G2, UCP2, WASHC5, ZDHHC18, ZHX2, ZNF23, ZNF706

Column: 1476-4598-12-70-S6.xlsx-c2_all_v3_1_symbols_7ARACNE_FAe-Unnamed_324
Genes (288): ACAN, ACTR6, ADAM30, ADM, ADPRHL1, AKR1B10, AKR1C1, ALDH7A1, ALDH9A1, ANGPTL2, ANKRD27, ANLN, AP3M1, ARHGEF3, ASRGL1, ATP5F1C, ATXN7L3B, AVPI1, BAG6, BEX1, BEX5, BHLHE23, BID, BLOC1S1, C5orf47, CACYBP, CALCR, CAPN5, CCN2, CCNF, CCNT1, CD14, CD1B, CD28, CD69, CD82, CDC25B, CDH3, CDK6, CENPF, CENPU, CFAP53, CKAP5, COL5A2, COL8A1, CPEB3, CPM, CSF2RB, CSTA, CSTF3, CTDSP1, CYP2U1, DBT, DCAF7, DCBLD2, DCK, DCUN1D5, DCXR, DDX10, DEGS1, DGCR6L, DIP2A, DNAJC6, DOC2B, DRAM1, DRAM2, DTL, DUSP4, DVL1, DYNC1H1, EGFR, EGR2, EIF5, EPHA2, ESCO1, ESRRG, FADS2, FAM107A, FARSA, FGF3, FKBP4, FLOT1, FOS, FSTL1, FUS, FZD5, GATA6, GFI1, GFPT1, GFRA1, GINS2, GLYR1, GMDS, GNAI1, GNG11, GPAM, GRAMD1B, H2BC18, HEXB, HMMR, HPF1, HPGD, IARS1, ID2, IDS, IFNA21, IKZF1, IL1A, JMJD1C, KCNJ2, KDM5B, KIF12, KIF2C, KLF11, KLF16, KLHL15, KLHL27, KLHL42, KPNB1, KSR1, LCP1, LDLRAP1, LPP, LRP5, LRRC40, LSP1, LTBP1, LYRM2, MANEA, MED13, MGST2, MICAL2, MIS18BP1, MKLN1, MLF1, MRPL48, MSLN, MT3, MTARC1, MTCL1, MYH10, NAA30, NAT1, NCAPG, NDRG1, NDUFB11, NEFM, NFIA, NFKB1, NIPAL1, NRG1, NSUN4, NUP93, NXN, ODC1, OMD, OR10H1, OR1D5, OR4C12, OSBPL1A, OXLD1, P3H1, PAPSS1, PCOLCE, PDCD4, PDGFD, PDHA1, PDIA2, PES1, PGRMC1, PGRMC2, PHETA1, PHETA2, PI4K2B, PIK3CG, PKIG, PLAG1, PLAT, POLN, POU2F2, PPARG, PPP1CB, PPP4R3B, PRKACB, PROS1, PRR15, PSMA7, PSMC6, PSMD7, PSMD9, PTGS2, PTPRC, PTPRT, PTTG1, PUS7, RAB14, RABGAP1L, RASAL1, RBBP8, RBM3, RELB, RER1, RFC1, RGS19, RHOB, RITA1, ROBO1, RPF2, RPL19, RPS26, RPS8, RRM2B, S100A4, SAC3D1, SAP18, SCHIP1, SCML2, SCN4A, SDF4, SDHA, SERPINB1, SERPINE1, SETD6, SF3B5, SINHCAF, SIPA1L1, SIRT1, SLC11A2, SLC13A1, SLC15A3, SLC22A2, SLC25A12, SLC25A39, SLC36A4, SLC37A4, SLC38A10, SLC38A4, SLC4A3, SMAD4, SNRPG, SNX6, SPATA18, SPINT2, SPTBN1, SRPRA, SRRT, SSTR4, SSX1, STK17B, STOML2, SULF2, SUV39H2, SYDE1, SYNC, TAMALIN, TBC1D30, TDRD7, TENT2, TLE5, TMEM167A, TMEM38A, TOB2, TREM2, TRIM33, TSPYL4, TYR, UBAC1, UBE2S, UBXN8, UCK1, USP2, VASP, VIT, WDR62, WDR7, WFDC2, WFS1, WNT6, XIAP, ZFAND6, ZFYVE28, ZHX3, ZMYND8, ZNF439, ZNF521, ZNF618, ZNF695, ZNF7

Column: 1476-4598-12-70-S6.xlsx-c2_all_v3_1_symbols_7ARACNE_FAe-Unnamed_325
Genes (283): ABCA12, ABCE1, ABI2, ACOX1, ACSF2, ACYP1, ADCY10, ADM, ADRB1, AFF1, AGTR2, AKNA, ALOX5, ANGPTL1, ANKFY1, APOO, ARL11, ARL8B, ARPC1B, ASAH1, ATP2A2, ATP6V0B, ATP6V1G2, B4GALT3, BAIAP2, BCL11B, BOK, BOP1, BRCA1, C10orf88, C8orf33, C9orf72, C9orf85, CALHM2, CAMKK2, CAPRIN1, CARD8, CBFB, CBL, CCDC3, CCL13, CCNB2, CCND3, CD1C, CD300C, CD3E, CD58, CDC25C, CENPK, CETN2, CHFR, CKS1B, CMC2, COL1A2, CORO2A, COX20, COX8A, CYGB, CYP7A1, DAGLB, DCLRE1B, DENND1A, DHX30, DLAT, DLC1, DLGAP2, DLST, DNAJB2, DPP3, DSC2, DTL, DUOX2, DUSP6, EDN1, EGR1, EIF4A1, EIF4A3, ELF5, ENAH, EXOC3L2, EXOC5, EZR, FAM219A, FANCA, FGF3, FGFR1, FHIP2A, FIGNL1, FKBP1A, FMO3, FREM2, FTL, GATM, GBA2, GFPT1, GNGT1, GNMT, GPN1, GPN3, GPR132, GPX4, GPX8, GSDMC, GSK3B, GTF2A1, H2BC12, HBB, HCN3, HELLS, HEXB, HMGCR, HOXB2, HRAS, HSPA5, HSPB2, HTRA1, HYDIN, ICMT, IFNAR1, IGF2R, IL18RAP, ILDR1, IMMT, IRAK3, ITGB1, ITGB8, JAK2, JPT1, KCNA1, KCNK3, KDM5B, KRTCAP2, LRG1, LSM1, MBNL1, MCAM, MCM5, MED24, MFN2, MGP, MIB2, MKLN1, MMAA, MN1, MNS1, MPI, MPZL3, MRPS15, MRPS33, MTERF3, MTHFD1, MUC5B, MX2, NCALD, NCEH1, NCOA4, NEK3, NMNAT3, NMRK2, NPAS2, NPBWR1, NR2F2, NSF, NUP85, OAS1, OAZ3, OR1E1, OR4C12, OR4C3, OSBPL5, PAFAH1B3, PBX1, PCSK5, PCSK7, PDGFD, PEG10, PHLDB2, PIAS3, PIK3R3, PIP4K2A, PKIB, PLEKHB2, PLK1, POLD3, POLM, POT1, PPWD1, PRKACG, PRKAR1A, PRKAR2B, PRPF18, PRR5L, PTPRC, RAB17, RABEPK, RAD18, RALY, RBBP8, RBPMS2, RCL1, RFC1, RFTN1, RHOJ, RMI2, RNASE2, RNASEK, RNF217, RNPS1, RPL11, RPS27, RSRC1, RUFY3, SACK1D, SCUBE1, SDE2, SEC11A, SECISBP2L, SEPTIN6, SH2D4B, SIAH2, SKAP1, SKIL, SLC14A1, SLC19A2, SLC25A20, SLC25A39, SLC35B1, SLC36A1, SLC6A1, SLC7A10, SMC2, SMURF1, SON, SOX1, SOX7, SPAG6, SPART, SPOP, SPTLC2, SSTR5, SURF2, SYNPO2, TARS1, TC2N, TCOF1, TFAP2C, TFPI2, TIMP2, TIPIN, TLR7, TM9SF1, TM9SF3, TMEM245, TNC, TRH, TRIB2, TRIO, TSPYL4, TSR1, TTC21A, TUBA1B, TUG1, TWF1, UBE2G1, UBE2L6, USP1, USP9X, VEGFB, VPS50, VSIG10, VSTM2B, VTI1B, VWA5A, WDR4, WFS1, XBP1, ZMAT3, ZNF207, ZNF233, ZNF24, ZNF254, ZNF302, ZNF605

Column: 1476-4598-12-70-S6.xlsx-c2_all_v3_1_symbols_7ARACNE_FAe-Unnamed_326
Genes (285): AATF, ABCC1, ABR, ACOT13, ACSL1, ADCYAP1R1, ADGRF5, ADSS1, AFF1, AGR2, AHNAK2, AHR, AKT1S1, ALDOA, ANGPT4, ANKRD40, APCDD1, AREL1, ARHGEF16, ARID5B, ARPP21, ARSL, ATP13A4, ATP6V1G2, AURKA, BBS1, BCAP29, BCL11A, BCL2L11, BCS1L, BET1L, BHLHA9, BIK, BLTP1, BRS3, BTG1, C1S, C6orf132, CAPN1, CAST, CCBE1, CCNE1, CCNT2, CCPG1, CCSER2, CCT7, CD7, CD84, CDC123, CDC25A, CDC27, CDK13, CDK14, CDS1, CELSR1, CEP76, CEP95, CHMP3, CLDN2, CLEC10A, CNN2, COL16A1, COL3A1, COQ2, COX7A1, COX7B, CPNE3, CREBL2, CRISPLD2, CS, CSTF3, CYB5R2, CYP1B1, CYP4B1, DAB2IP, DACT1, DDA1, DESI2, DHCR7, DHTKD1, DHX35, DIAPH3, DKK1, DLGAP5, DNAJB4, DUSP14, EDN1, ELK4, ELOA, F2R, FADD, FAF1, FAM107B, FBXO5, FEN1, FERMT2, FGF5, FGFR3, FLI1, G6PC3, GABRB1, GBA3, GCLM, GGH, GIGYF2, GJB1, GLE1, GLYR1, GNGT2, GPC5, GPR3, GPR35, GREM1, GRIN2A, H2BC12L, H2BC14, HBA2, HENMT1, HMGCR, HMGCS1, HNRNPA1, HOMER3, HYLS1, IDH3B, IER2, IER3, IFI16, IFNAR2, IFNGR1, IKZF4, IL13RA2, IL15, IL6, INTS9, ITGA2, ITSN2, JAM3, JUN, KIF14, KISS1, KL, KMT5A, KNTC1, KRT19, LARP7, LPP, LRPAP1, LRRFIP2, MAP3K1, MCM4, MCRIP1, MELK, MFAP1, MGST1, MINK1, MMP24, MMP9, MRAP, MSH2, MYRIP, MYT1, NACC1, NASP, NHLRC2, NKTR, NKX1-2, NLRP3, NR4A1, NRL, NUCLEOLIN, NUP58, OR1E2, OR1L1, OR51V1, OR8U3, PCSK9, PDP1, PFKFB4, PHC1, PIDD1, PIGR, PIK3AP1, PITPNB, PKP4, PLAUR, PLD5, PLEKHM1, PLPBP, PLPPR3, PPFIA1, PROCR, PRP4K, PRTFDC1, PSAP, PSMB4, PSMD10, PTPRS, RAB17, RAB3A, RAB40B, RAD51AP1, RAI14, RBBP4, RBL1, RDH10, RGS1, RHD, ROMO1, RPP40, RPS27A, RPS6KA1, RRP8, RUFY3, RUNX1, S100P, SAMD11, SCAI, SCML1, SCN7A, SDHD, SDR16C5, SEC24B, SELE, SEMA3A, SEPTIN2, SEPTIN4, SETMAR, SGCB, SIKE1, SKAP2, SLC15A1, SLC17A7, SLC25A30, SLC25A37, SLC25A47, SLC2A11, SLC46A3, SLC9A5, SLPI, SNAP29, SNRNP40, SOAT1, SOCS6, SORD, SPARCL1, SPATA6, SPC25, SPOP, SPTBN1, SRD5A3, SRSF4, SSRP1, STAT6, STIL, STXBP6, SYT7, TACC3, TBC1D4, TERF2IP, TGFBR2, TIMM10, TIPIN, TLE3, TMC5, TMEM101, TMEM158, TMEM205, TMEM69, UBC, USP14, USP46, VAT1L, VDAC1, VEGFA, VMA21, VWA5B2, WARS2, WNT1, WWC1, YPEL1, ZCCHC9, ZHX1, ZMYM1, ZNF195, ZNF548

Column: 1476-4598-12-70-S6.xlsx-c2_all_v3_1_symbols_7ARACNE_FAe-Unnamed_327
Genes (277): ACSL3, ADGRG2, AK5, ALDH3A2, ALYREF, AMMECR1, ANGPT1, ANK1, ARL4C, ARMC9, ATF7IP, ATP2A3, ATP5F1E, ATP5MC2, AXL, BBX, BMP6, C1QBP, CACYBP, CAMK2B, CAPZA2, CCNF, CCR9, CD164L2, CD2BP2, CD83, CDC14A, CDK14, CDK2AP1, CDKL1, CDV3, CENPF, CERS6, CETN1, CIP2A, CKS2, CLCNKB, CLDN1, CLDN11, CNPY3, COA4, COA7, COL4A1, COL6A1, COQ8A, CORO1C, CPB1, CRADD, CREBZF, CST6, CSTPP1, CTPS1, CTSD, CXCL1, CXCL14, CYP4A11, DBR1, DCBLD1, DDHD2, DDX19B, DERL1, DKC1, DNAJB2, DNAJC3, DSN1, DSTN, EBP, ECI1, EGLN3, EHD2, EIF4E2, EMC8, EMCN, ENC1, ENPP6, EPHB6, ESR1, ESRP2, ESX1, ETV2, EZR, FCN3, FEN1, FH, FOSL2, FOXJ1, FRMD1, FUBP3, GK, GNAS, GNRH1, GOLGA5, GOLPH3L, GPCPD1, GUCY1A2, H1-5, H2AC25, HERPUD2, HEXB, HINT3, HLTF, HNF4G, HNRNPU, HOXC12, HSD17B4, HSD3B7, HTR1F, ID2, IFITM10, IFNB1, IFRD1, IFT122, IGHMBP2, IL6R, IPO4, IQGAP1, IRGM, KCNA4, KCNIP3, KCNN4, KIF15, L1CAM, L3MBTL3, LAMA3, LARGE1, LCE2B, LMO2, LRP3, LTBP3, LYSMD4, MAP3K20, MARCKSL1, MCM7, MEX3C, MGLL, MLYCD, MPEG1, MRC1, MRPL13, MSH5, MTCH2, MTCL1, MTHFD2, MTIF3, MUC1, MUCL1, MYH11, MYO1E, NAXE, NCOA3, NCOA5, NEFL, NF1, NIPA1, NKX6-1, NNT, NONO, NR6A1, NRGN, NTRK1, NUMB, OAF, OR11A1, OR1G1, OR8D1, OR9G4, OXA1L, OXTR, PARD6B, PAXBP1, PCCB, PCSK6, PDCD2, PDE4D, PDK2, PEX11A, PFN1, PLAGL1, PLAT, PLPP3, PLXNA1, PLXNA4, PPP1R2, PPP1R9A, PRCP, PRODH, PSMD11, PSMD6, PTPN12, PTPN22, PTPRZ1, QKI, RAN, RBM8A, RCAN2, RGS6, RIN3, RMDN1, RNF130, ROPN1, ROPN1L, RPL12, RPS17, RPS19, RPS28, RRS1, RTN4, SAMD15, SAMD4B, SCD, SDC4, SDF2, SEC23A, SEH1L, SFXN2, SH2D5, SHFL, SIK1, SKIL, SLBP, SLC15A2, SLC25A10, SLC27A2, SLC2A5, SLC2A9, SLC30A3, SLC4A3, SLC9D1, SMAGP, SMNDC1, SMS, SRPRA, SSH1, SSU72, ST14, STING1, SUB1, TAT, THOC5, TIMELESS, TIMM17B, TK2, TNFAIP1, TNFAIP3, TNFRSF21, TNFSF9, TRIB3, TRIM8, TSNAX, TSPAN5, TSPAN8, TYMS, UBA6, UBR2, UGGT2, UPK2, USP16, VAMP8, VASN, VCAN, VPS13D, WDR48, WNT10B, WNT8A, WWP1, XCL2, XYLT1, YTHDC1, ZC3H12A, ZFTA, ZGRF1, ZMAT3, ZNF207, ZNF322, ZNF438, ZNF622, ZNF625

Column: 1476-4598-12-70-S6.xlsx-c2_all_v3_1_symbols_7ARACNE_FAe-Unnamed_328
Genes (275): ACTG2, ADARB2, ADCY3, ADGRG2, AGRN, AKAP9, ALPL, ANP32A, APOBEC3G, APOC2, ARHGAP26, ARHGAP5, ARHGEF25, ARID4A, ARID4B, ARMCX2, ATIC, ATP5F1A, ATP6V0C, ATRX, BACE2, BEND3, BEX1, BMAL1, BNIP3, BPTF, BRWD3, BTAF1, BTG2, BUB3, CACYBP, CALM2, CAT, CC2D1A, CCBE1, CCK, CCN2, CCND2, CCNF, CCP110, CD99L2, CDH19, CDK18, CDK9, CENPT, CH25H, CHAC1, CHCHD10, CHST15, CIMAP1B, CLDN10, CLDN3, COL11A1, COL6A2, COPB2, COX10, COX7A1, CRELD1, CRYBG3, CSNK2A1, CYP1B1, CYSTM1, DAD1, DAZAP2, DEAF1, DGCR2, DMRT3, DPYSL3, DUSP1, DUSP12, DUSP4, EAF2, EBP, EDNRB, EFHC2, EFNA3, ENPEP, ESRP1, EZR, FAM216A, FBL, FEM1C, FKBP5, FLT3, FOXO4, FUS, FXYD3, GABRA1, GAGE4, GFRA1, GNLY, GNRH2, GOLGA4, GOSR1, GPC6, GSN, GSR, H2BC12L, H3-5, HECTD1, HIRIP3, HLA-DPA1, HMCES, HMGB2, HOXB6, HSPB8, IDH2, IFNA5, IFNG, IFNGR1, IFRD1, IL18, ITPKB, IVL, JAG1, JUN, KANSL2, KCNMA1, KCNQ3, KIAA1217, KLHL17, KLHL27, LANCL2, LMO2, LONP1, LRP8, LRRC47, LSM5, LTA4H, LXN, LZTS1, MAGEH1, MALL, MAMDC4, MAPRE3, MBOAT2, MCAM, MCMBP, MEGF9, MID1, MKKS, MMP13, MOAP1, MPC2, MPST, MRPL16, MSH2, MT1E, NDUFS8, NEGR1, NFKBIA, NIP7, NPAT, NUBP1, ODAD1, OR3A3, OR5L1, OR8D2, OSBPL5, PAG1, PAGE1, PCYT2, PDGFC, PELI1, PEX16, PEX5, PGCKA1, PGGT1B, PHF3, PIK3C2A, PIK3R1, PKN2, PLEKHA2, PLIN3, POM121, PPP1R14A, PPP2R5C, PRDX3, PRG2, PSMD12, PTP4A1, PTPRZ1, PYM1, R3HDM2, RAB11FIP5, RABEP1, RASA1, RBM26, RBM3, RBM38, RECQL4, REL, RIPK2, RNF180, RNF4, RPL22, RPL38, RPS21, RPS29, RPTN, RSU1, RTF1, S100A10, SCD, SEC23B, SEC62, SELENBP1, SERBP1, SHISA2, SHPK, SIDT1, SLAMF6, SLC12A4, SLC15A3, SLC16A1, SLC24A3, SLC25A20, SLC26A11, SLC26A2, SLC35E2B, SLC39A10, SLC6A17, SNN, SNRPE, SNX21, SPART, SPATS2L, SPDL1, SPTSSA, SRP19, SRSF3, STAB2, STOML2, STX12, TAC1, TBC1D15, TCIM, TEPSIN, THUMPD1, TLE2, TLN1, TMCC1, TMEM106C, TMEM121B, TMEM176B, TMEM40, TNK2, TOX, TPSG1, TRAF1, TRIM34, TRIP13, TRPC7, TSPAN13, TUBA1C, UBAP1, UBXN2B, UQCRC1, UTP25, VAX1, VPS4A, WARS1, WWTR1, XPO1, YIPF6, YWHAB, ZBED6, ZBTB16, ZEB1, ZNF367, ZNF439, ZNF654, ZNF799, ZNHIT1, ZWINT

Column: 1476-4598-12-70-S6.xlsx-c2_all_v3_1_symbols_7ARACNE_FAe-Unnamed_329
Genes (284): ACSL4, ACSL5, ADAM9, AEBP1, AGFG1, AGPAT4, AICDA, AKAP13, AKR1C1, AMMECR1L, ANLN, ANXA9, AP1S2, APOBEC3A, AQP3, ARG1, ARHGEF4, ARPC5L, ART5, ATF5, ATOSB, ATP2B2, ATP5PF, AURKA, B3GNT3, BACE1, BAIAP2L2, BAX, BBS5, BCL2, BEX4, BHLHE41, BID, BNIP3L, BTG1, C1QBP, CA8, CACNA1G, CACNA1S, CALML5, CCT5, CD68, CDH13, CDH4, CDKN2D, CELF1, CEP290, CFB, CHEK1, CHI3L1, CHIC1, CHN2, CHST1, CITED2, CLIC5, CMC1, COL11A1, COL18A1, COL4A5, COL6A2, COMMD8, COPG1, COQ10B, CORO6, COTL1, CREB3L1, CTF1, CYP11A1, CYP11B1, CYP2F1, CYTIP, DAAM1, DAB2, DAG1, DDX17, DDX21, DDX31, DENR, DIPK2A, DPY19L4, DRC5, DYNC1LI1, EDN3, EEF1B2, EGLN3, EIF2AK2, ELAPOR1, EMP1, ETFBKMT, FAM168B, FGF17, FRAT2, FZD1, GALNT11, GINS3, GJB6, GLB1L3, GMFG, GNRHR, GPR139, GPRIN3, GSDMD, GULP1, GXYLT1, H2BC21, H3C10, HDDC2, HERC4, HIVEP3, HMGB2, HSPD1, HTRA3, ID2, IFNGR1, IL10, IMPDH1, INTS8, IRS1, IRS2, IVD, KCNA1, KCNA3, KCND3, KLF2, KLF7, KRT75, KTN1, LBR, LDHC, LIG1, LMO2, LOX, LPCAT3, LPIN1, MAFB, MAN2B2, MARCHF9, MCL1, MELK, MGAT1, MICALL1, MIF, MPV17L2, MPZL1, MRPL34, MSI2, MT1A, MTREX, NDUFS1, NFKBIA, NOL11, NOL3, NOX4, NUDCD2, NUP107, ODC1, OGG1, OR6A2, OR8B4, OSBP, PCBP1, PCDHGA11, PDCD2, PDE1C, PDIA5, PEX1, PFKP, PGLS, PI4KB, PIK3R2, PIP4K2A, PITPNC1, PLVAP, PNMA2, POLD1, POLE3, POLR2I, POMK, PORCN, PPM1D, PPM1E, PPM1N, PPP2CA, PPP6R2, PRDX6, PRELID1, PRKCSH, PRPSAP1, PRSS23, PSD3, PSMB4, PSMD13, PTGIR, PTHLH, PTPRD, RAB31, RABGGTB, RASSF10, RBP2, RFK, RND2, ROS1, RPL22, RPL9, RPS27, RPS3, RPS3A, RRP1, RRP1B, RRP9, SAR1A, SASH1, SAT1, SCGB1A1, SEC22C, SEL1L, SELENOP, SELENOW, SENP3, SENP8, SETDB1, SH3BP5, SH3GLB2, SHOX2, SKP2, SLC11A2, SLC17A1, SLC25A13, SLC25A32, SLC38A6, SLC4A11, SLC6A14, SLC9A6, SLK, SMG7, SMIM26, SMPDL3A, SNRNP25, SOWAHA, SPIB, SPON2, SRRM1, SRSF3, SSX3, SYT1, SYT7, TACC1, TACR2, TALDO1, TAPBPL, TBX21, TCERG1L, TDRKH, TGFA, TGM3, THOC2, TIMMDC1, TLN2, TMCC2, TMEM131L, TOR3A, TPRG1L, TRAK2, TRIB2, TRIM44, TRIO, TRIP13, TRRAP, TSEN54, TUBA1C, UBD, UBE2I, UBE2Q1, UGT8, UNC13B, USP28, WDR7, XCL1, YWHAB, ZNF22, ZNF43, ZNF479, ZNF493, ZYX

Column: 1476-4598-12-70-S6.xlsx-c2_all_v3_1_symbols_7ARACNE_FAe-Unnamed_330
Genes (277): ACOT13, ACOX2, ACTR1B, ACYP1, ADPRM, ALDH1A3, ALDH1L2, ALDH7A1, ANKRD28, ANP32A, ANTXR1, APOE, ARFGAP3, ARL4C, ATP5F1B, ATPAF1, ATXN10, AXL, B2M, B3GNT7, BAD, BAG2, BBLN, BCAP29, BOLA1, BRAT1, BRINP2, BTG1, BTG2, C6orf132, CACNA2D4, CACNB1, CAMK2D, CARTPT, CBARP, CBLB, CBR4, CCR10, CD70, CDS2, CEBPG, CECR2, CENPK, CEP63, CFAP69, CHRNA10, CISH, CIT, CKAP2, CLCF1, CNOT2, COL28A1, COQ5, COX7B, CRNKL1, CSTF3, CTNS, CTSG, CXCL10, CXCL2, CYP26B1, DACT1, DAPK1, DGKA, DHCR24, DMRTA1, DNAJC2, DOK4, DPH7, DPYSL4, DRC5, DSP, DUSP1, DYNLL2, ELK1, ELOVL5, EMD, ERCC3, ESRP1, ETV6, EYA2, EZH2, FAM131A, FAM241A, FEZ1, FGL1, FRMD3, FST, GABRQ, GALNS, GALNT11, GALNT4, GCDH, GJB4, GLB1L2, GLRX, GMPR, GNA15, GNAI1, GPT, GRAMD4, GRK3, GRPEL1, HERC2, HIVEP2, HNMT, HSD17B4, HSPE1, IFNGR2, IGF1R, IL4R, IMPA2, IMPACT, IPO5, ITGB3, ITPR2, IZUMO4, KANK3, KCNK1, KCNK10, KDM1B, KIFC2, KPNB1, LAMA4, LAPTM5, LARP4, LCP2, LEPROT, LGALS3, LGI1, LIMS1, LLGL2, LMO2, LOXL1, LRPPRC, LRR1, LRRC17, LRRC42, LRRFIP1, LSM5, LSM7, MAGED1, MBNL2, ME3, MED22, MET, MIPEP, MKRN1, MMRN1, MPLKIP, MPPED2, MRPL10, MSH3, MT1E, MT1G, MT2A, MYB, MYBBP1A, MYCBP, MYLIP, MYO1A, MYOF, NCK2, NME1, NOD1, NOP56, NPM3, NR2F2, NSMCE1, NT5C1A, NUDT21, NUMA1, NUP58, NUP88, OARD1, OPN3, OR1L3, OR9G4, ORC6, P4HA2, PAM, PAQR8, PATJ, PBXIP1, PGK1, PGLYRP3, PIN4, PITPNB, PLA2R1, PLAAT1, PLCG2, PLPP3, PPL, PPP1R15A, PPP2R5C, PTK2, QPCT, RAD18, RBBP8, RBM8A, RCC2, RFC4, RGS14, RHOJ, RIPOR3, RNFT1, RPL10A, RPL12, RPP14, RPS12, RRAGA, RSPH6A, SAA1, SAP30BP, SBNO1, SCAPER, SCGB1D4, SEC13, SERPINF1, SERTAD1, SF3A1, SHC1, SHMT1, SHTN1, SIDT1, SLC12A7, SLC15A4, SLC16A14, SLC20A1, SLC34A1, SLC35C1, SLC4A7, SLFN12, SMG5, SMURF2, SNRPD3, SPAG5, SPART, SPINT2, SRD5A1, SRSF2, ST6GALNAC5, STIL, TAC3, TAP2, TF, TGFA, TMEM109, TMEM63A, TMEM80, TOM1, TPST1, TPX2, TRIAP1, TRIL, TRMO, TTC14, TTC39B, TUBG1, UBE2G1, UCP1, UNK, UQCC3, UQCRQ, USP34, USP7, VPS45, VSTM2L, VWA2, WAC, XPOT, ZNF135, ZNF23, ZNF300, ZXDC, ZZEF1, ZZZ3

Column: 1476-4598-12-70-S6.xlsx-c2_all_v3_1_symbols_7ARACNE_FAe-Unnamed_331
Genes (275): ABCB8, ACAA1, ACD, ACO1, ACP5, ACVR2B, ADAMTS2, AHI1, AIP, AJM1, ALDH6A1, ALG13, ANKLE2, AP1M2, APOB, ARPP19, ATAD3A, ATP11B, ATP2B1, ATP5MJ, ATXN1, B4GALNT4, B4GALT5, B4GALT6, BAZ1A, BEX2, BLMH, BRWD1, CAB39, CACNA1D, CACNB2, CAPZB, CCN2, CCR7, CCSER2, CD8A, CDC20, CDCP1, CDK2, CDK6, CDS1, CEBPZ, CENPB, CEP55, CEP70, CLDN10, CLIC1, CNOT6L, COQ2, COX17, CPAMD8, CSE1L, CSNK1D, CXCL2, CYFIP2, DDR2, DDX28, DGUOK, DNAJA1, DNAJC8, DNTTIP2, DOCK6, DRC9, DSG3, DTL, DYNC1LI2, DYRK1A, EBF4, ECM1, EFTUD2, EGR2, EHD2, EID1, EIF5, EPB41L2, ERBB4, ERGIC1, ESD, F2R, FAIM2, FAM216A, FCGR3B, FCHO2, FFAR4, FKBP1A, FNDC3B, FOLR2, FOXG1, FTO, FZD3, GABRE, GDAP1, GDI1, GEM, GLUL, GPR27, GPT, GRIPAP1, GSC, GSR, HAUS4, HLA-DQB1, HOXC8, HSP90AB1, HSPA12A, HYCC1, IGFL1, INSYN1, IQGAP3, IRAK3, IRF2BP2, ISG20, KCNK12, KHDRBS3, KIF13A, KIF15, KLF2, KLHDC3, KPNA2, LAMB2, LAT2, LETM1, LGALS1, LGALS3BP, LOXL1, LPAR1, LTBP3, LYAR, MACROH2A1, MAP2K1, MAPK11, MARCHF2, MARVELD3, MBNL2, MED9, MIS18BP1, MKX, MMADHC, MOB4, MRNIP, MSTO1, MT1H, MTCL1, N4BP3, NCOA2, NCOA4, NEUROD4, NFS1, NFU1, NOS1, NPBWR2, NPDC1, NR1I2, NUMB, NUP153, NUP210, NUP43, NUP98, OR51B5, OR51S1, OTUD6B, PARG, PARPBP, PCDH8, PCP4, PDE1C, PDPN, PDXK, PDZD7, PEG10, PEX10, PIR, PJA2, PKN2, PLAUR, PNPT1, PPP1R14B, PREPL, PRR13, PSMB8, PSME1, PTGS1, PTTG1, PUM1, PURB, RAB23, RAD51, RCN2, REEP1, RFTN1, RHEB, RIPK2, RNF130, RORA, RPS7, RRS1, RYBP, SART1, SC5D, SECISBP2L, SEMA6A, SEPTIN5, SERPINA3, SETD6, SGMS1, SIPA1L3, SLC16A2, SLC18A1, SLC22A3, SLC25A1, SLC6A3, SLC9A1, SNRPC, SNTN, SOCS2, SOD2, SORT1, SPARC, SPTBN1, SPTBN2, SRP72, ST6GALNAC2, STING1, STMP1, STOX2, STRA6, STRN, STXBP4, TACR1, TBC1D17, TBL1X, TCEAL8, TFPI, TGOLN2, THAP11, TIA1, TIAL1, TIE1, TIMM10, TLR3, TM9SF3, TMBIM6, TMED8, TMEM223, TMEM255B, TMEM50B, TMEM80, TMEM92, TMSB10, TNFRSF14, TNKS, TOP1, TPCN2, TPD52L1, TRA2B, TRAK1, TRIM16, TRIP13, TSPYL5, TXNDC16, UQCRB, UTP15, VCAN, VEZF1, VSIG4, WDFY1, WLS, XPNPEP3, XPO7, ZCCHC17, ZNF585B, ZNF638, ZNF680, ZNF7, ZWINT

Column: 1476-4598-12-70-S6.xlsx-c2_all_v3_1_symbols_7ARACNE_FAe-Unnamed_332
Genes (275): ABCG1, ACSL1, ACVR2A, ADAM9, ADCY7, ADCY9, AGFG1, AGO2, AHCY, AIM2, ANTXR1, APEX2, APOE, APP, AQP1, AQP7, ARF4, ARFGEF1, ARGLU1, ARR3, ARSB, ASB13, ATP4B, ATP5MC2, B9D2, BCHE, BCL2, BCL7B, BCR, BDH1, BECN1, BMP5, BMPR1B, BNIP3, C1QTNF12, CACNB3, CALU, CAMK2N1, CAPN6, CASP1, CC2D2A, CCNC, CCT3, CDK16, CDKN2D, CHCHD10, CLCN7, CLEC3B, CLTA, CNGA3, COL22A1, COL25A1, COL5A1, COL7A1, CPSF3, CPVL, CTBP2, CTSL, CWC27, DCTN5, DENND5A, DEPDC1, DKC1, DMAC2, DNMT3B, DPP6, DRG1, DUSP6, DUSP7, DVL1, ECRG4, EFEMP1, ELP5, ENPP2, EPM2AIP1, EZR, F12, FARS2, FAT3, FIBP, FOXD3, FTH1, FUCA1, FXYD2, FZD4, G6PC2, GALK1, GALNT6, GNAI1, GNAS, GRAP2, GRB10, GSDME, GTF2H4, GUCY2C, H2AC20, H2AZ2, HACL2, HDAC5, HHEX, HMGA1, HOXB2, HSPG2, IFFO1, IFIT2, IGF1R, IGFBPL1, IGSF10, IMMP1L, ITGA2, ITM2C, ITPA, ITSN1, KDM4C, KIAA1217, KLHL13, KRR1, KRT35, LIG1, LIMA1, LMLN, LNPEP, LPGAT1, LRRC40, LSP1, LUM, MACROH2A1, MAP2K1, MAP3K4, MAPK6, MCM7, MDC1, MED14, MFGE8, MICB, MR1, MRAS, MRPL11, MRPL30, MSRB1, MTARC2, MTFP1, MTFR1, MX1, MYOCD, MZF1, NBL1, NCOA1, NDUFC1, NECTIN4, NEUROD1, NFE2L3, NHERF2, NICN1, NIF3L1, NME5, NOP2, NRIP1, NT5C3B, OAT, OPN4, OR10A4, OR10AG1, OR52N5, OTUD7B, PAFAH1B1, PCK2, PDE4A, PFKM, PGC, PGM3, PIK3C2A, PIK3IP1, PLEKHF1, PMP22, POLD1, POM121, PPIA, PPM1F, PPP2R5C, PRKAR2B, PRSS23, PRX, PSAP, PSMC2, PSME2, PSTPIP1, PTEN, PTPN1, PTPN11, PUS1, RAB25, RAB3GAP2, RAD21, RAD23B, RAD54L, RADX, RASGRP2, RBM38, RBPMS, RCAN2, RCBTB2, RCOR3, RD3, RHBDF1, RIDA, RIF1, RIOK2, RNF146, RPL36, RPL7A, RPS29, RPS6KA5, RRM1, RSF1, SCCPDH, SEMA3F, SERP1, SF3A2, SGSM2, SHPK, SKA3, SLC18A2, SLC22A4, SLC25A28, SLC30A6, SLC35A1, SLC6A14, SLC6A2, SLCO3A1, SLK, SMARCE1, SOD2, SORBS2, SRSF10, SSPN, STK32B, SUV39H1, SYNGR3, SYPL1, TACR3, TAGLN2, TAOK3, TBX3, TCEA3, TCOF1, TFRC, THRAP3, TLR1, TLR7, TMEM14B, TMEM17, TMEM209, TMEM47, TMEM51, TMEM79, TOB1, TOR1AIP2, TP63, TPD52, TSPO, TUBB4B, TXNRD1, UBE2C, UGT2B17, VILL, VPS26A, YES1, ZBTB14, ZBTB33, ZMIZ1, ZNF281, ZNF524, ZNF704, ZXDB

Column: 1476-4598-12-70-S6.xlsx-c2_all_v3_1_symbols_7ARACNE_FAe-Unnamed_333
Genes (271): ABCC10, ACE2, ADAM12, AKAP1, AKR1B1, AMPD2, ANG, ANKRD53, AP3S1, APPL1, ARHGAP6, ARHGEF15, ARL14, ASCC3, ASCL3, ASIC1, ATF2, ATF5, ATP2C1, ATP2C2, ATP5F1D, AVIL, AXL, BAX, BCL6, BCOR, BLZF1, BRD3, CACNB4, CALML4, CCDC117, CCDC9B, CCL28, CCL3, CCND2, CCRL2, CCT3, CD14, CD2AP, CD47, CD74, CDH19, CEMIP, CENPV, CHD4, CLEC4C, CNGA4, CNMD, CNPY2, CRLF3, CTNNAL1, CTSS, CXCR3, CYB5D1, CYP20A1, CYP27B1, CYSRT1, DHODH, DHX34, DLC1, DMTF1, DNM1L, DOCK7, DTL, DUSP9, DVL2, DYNC1I1, ECT2, EFNA2, EMG1, EMID1, ENDOD1, EXOSC4, FAH, FAM3B, FANCI, FGD5, FMO1, FOXB2, GALM, GGTA1, GLUD1, GPC3, GRK3, GZMA, H2AC8, H2AZ1, HELQ, HES1, HEY2, HIP1R, HLTF, HNRNPDL, HNRNPL, HPCA, HSPD1, IL2RB, INPPL1, IRAK2, ITGA2, ITGA4, JPH1, KAZN, KIF11, KLHL23, KLHL5, KRCC1, KRIT1, KRT17, LAMB1, LANCL2, LAYN, LIG4, LRRC8C, LRRK1, LTBP3, LUC7L3, MAEA, MAFK, MAP3K8, MAPKAPK5, MAST2, MCM3, MCM4, METTL16, MGST1, MIIP, MMP1, MPC1, MRPL13, MRPL18, MSH6, MSX2, MTIF3, MXRA7, NBR1, NDEL1, NDRG3, NDUFB7, NDUFS1, NEK3, NEK9, NMT2, NMU, NPAS3, NPHP3, NSD2, NSG1, NTPCR, NUCKS1, NXN, OGDH, OPN3, OR5J2, PAPPA, PARP4, PBX1, PCDH17, PCDHB1, PDCD6, PDGFC, PDRG1, PHLDB2, PINK1, PIWIL2, PLAGL1, PNMA1, POLR3D, PON1, PPID, PPM1F, PPP1CB, PPP2R1A, PPP2R2C, PPP2R5B, PRKCD, PRORP, PSMC2, PSORS1C1, PSORS1C2, PTEN, PTPN6, PTPRO, PTX3, PXYLP1, RAC2, RALA, RB1, RBM15, RBM25, RBMS1, RCSD1, REEP4, REX1BD, RFC3, RHOQ, RIDA, RNF115, RNFT2, RPL23, RPS17, RPS3A, RRAD, RRM2, RSRP1, RUNDC3A, RXRA, S100A7, SACK1D, SAP30, SCARF2, SCUBE1, SDHAF1, SEPHS1, SEPTIN11, SEPTIN7, SERINC1, SERTAD1, SFRP1, SH2D3A, SHC4, SHKBP1, SKIC8, SLC20A1, SLC25A13, SLC35A3, SLC37A1, SLC38A12, SLC75A1, SLC7A14, SNTB1, SOSTDC1, SOX2, SOX4, STAM2, STMN2, SUB1, TAF9B, TAP2, TBC1D9B, TBX21, TBXA2R, TESK1, TICAM2, TIMM8B, TLE3, TMED3, TNNT1, TPCN1, TPM2, TRAM1, TRIB1, TRIM37, TRIM44, TWIST2, TXNIP, UACA, UBAP1, UBC, UBE2D1, UBR2, VEGFD, VPS8, WDHD1, WDR6, WRAP53, ZBTB2, ZBTB38, ZNF235, ZNF385A, ZWINT
